Paper: PMC12211440 (part 2 of 3)
Gene lists read by software from the paper's tables and supplementary files (Rummagene). Names were converted to human gene symbols, whatever the organism studied; row order is not kept.

Column: 12864_2025_11807_MOESM4_ESM.xlsx-Table_S3-Unnamed_3
Genes (1311): AAK1 AAR2 AASDH ABCB1 ABCC5 ABCC6 ABT1 ABTB3 ACD ACSL4 ACTR6 ACVR1 ACVR2A ADAM9 ADARB1 ADNP ADRM1 AFTPH AGL AHCTF1 AIRIM AJUBA AK2 AKAP12 AKAP7 AKT2 ALAD ALDOA ALKBH2 ALKBH8 AMPD2 ANAPC1 ANAPC13 ANKRD12 ANKRD13C ANKRD28 ANKRD30A ANKRD36 ANKRD36B ANKRD40 ANKZF1 ANP32B ANXA5 AP1G1 AP1S2 AP2M1 AP3S1 AP5S1 APBA2 APEX2 APLF APMAP APOOL APP APPL1 ARHGAP11A ARHGAP5 ARL6IP1 ARL6IP5 ARL8B ARMC6 ASB3 ASCC1 ASMTL ATAD2 ATAD3B ATE1 ATG101 ATG16L1 ATG2B ATG4A ATG4B ATG9A ATM ATP11C ATP2A3 ATP5F1C ATP5MG ATP6AP1 ATP6AP2 ATP6V1F ATRIP ATXN1L AVIL B4GALT3 BAG4 BAK1 BAZ2B BBS1 BBX BCAP31 BCDIN3D BCL11A BCLAF1 BCOR BCS1L BDP1 BEND3 BET1 BIN2 BLM BMS1 BNIP2 BORA BRD10 BRD4 BRD7 BRD8 BRD9 BRF2 BRWD3 BTK BUB3 BZW1 C12orf43 C15orf40 C1orf159 C2orf69 C6orf141 C6orf62 C9orf78 CA5B CAAP1 CAB39L CALR CALU CAND1 CAPNS1 CBLL1 CCAR1 CCAR2 CCDC112 CCDC174 CCDC178 CCNA2 CCNB1 CCNB1IP1 CCNT2 CCSER2 CCT4 CCT5 CCT6A CCT7 CDC23 CDC37 CDC6 CDCA4 CDCA8 CDK1 CDK16 CDK17 CDK5RAP2 CDKN2AIP CEBPZ CENPF CENPL CENPO CEP83 CEP89 CEP97 CEPT1 CETN2 CHCHD7 CHD1 CHERP CHLSN CHML CHMP2A CHRNB3 CHST12 CIAO3 CINP CKAP2 CKAP2L CLK1 CLK2 CNBD2 CNOT6 CNPY3 CNTNAP2 COASY COG3 COL28A1 COPS2 COPS4 COPS5 COQ10A COQ4 CORO1B COX7B CPD CPEB2 CPNE3 CPS1 CPSF7 CPT1A CRCP CREM CRIM1 CRISPLD1 CRTAC1 CRY2 CSNK1A1 CSNK1A1L CSNK1G3 CSNK2A1 CSTF2 CSTF2T CT47B1 CTDSPL2 CTPS1 CTR9 CTSF CTSL CUL2 CWC22 CWC27 CXXC1 CYB561 CYB561D1 CYB561D2 CYB5R1 CYB5R4 CYBC1 CYP2E1 CYTH1 D2HGDH DAGLB DAZAP2 DBF4 DBT DCAF11 DCAF12 DCAF16 DCUN1D3 DCUN1D4 DDA1 DDIAS DDTL DDX18 DDX21 DDX31 DDX39A DDX3X DDX52 DDX54 DDX56 DDX6 DEPDC1B DEPDC5 DERL2 DFFA DHDDS DHODH DHX36 DIAPH1 DIMT1 DIP2C DIPK1B DIPK2A DIS3 DIS3L DISP3 DKC1 DMAP1 DNAJA1 DNAJB14 DNAJB4 DNASE2 DNTTIP2 DOHH DOLPP1 DPCD DPH2 DPPA4 DYNC1LI1 DYNC2I2 EAF1 ECD ECHDC2 ECSIT EDEM2 EEIG1 EFNA4 EFTUD2 EID3 EIF1AX EIF2B1 EIF2B2 EIF2S1 EIF2S3 EIF2S3B EIF3A EIF3C EIF3CL EIF3E EIF3J EIF3L EIF4B EIF4E EIF4E2 EIF4G2 EIF6 ELAC2 ELK4 ELOVL2 ELP2 EMC3 ENO1 ENO2 EOGT EPC2 EPHX4 EPM2AIP1 ERAL1 ERCC1 ERCC6L2 ERI1 ERLIN2 ESF1 ETF1 EVC EXD3 EXOC8 EXOSC10 EXOSC2 EXOSC8 EXTL2 EYA3 FAABTP FAM135A FAM13B FAM162A FAM204A FAM24B FANCB FANCE FANCF FAT2 FBXO21 FBXO28 FBXW5 FBXW9 FDPS FEM1B FIBP FIRRM FKBP3 FLNB FMO1 FMR1 FNIP1 FOXJ3 FOXN2 FRMD4B FUBP1 FUBP3 FUCA1 FUT3 FXR1 G2E3 G3BP2 GABARAPL1 GADD45A GALNT13 GALNTL6 GCC1 GCNA GDE1 GEMIN4 GEN1 GET3 GFM1 GIN1 GINS3 GJA1 GK GLA GLE1 GLTP GMNN GNAI3 GNL2 GNL3 GNL3L GNPNAT1 GNPTG GOLGA8A GOLGB1 GORAB GOSR1 GPATCH2L GPBP1 GPC1 GPC5 GPHRA GPN1 GPR158 GPR4 GPS1 GRAMD1C GRIN2D GRPEL2 GRSF1 GRWD1 GTF3C1 GTF3C4 GTF3C5 GTF3C6 GUCD1 GUF1 GUSB GYG2 H2BC11 HAUS3 HAUS6 HAX1 HCCS HCFC1 HDAC2 HDDC2 HDHD5 HEBP2 HEMK2 HERC1 HERC4 HERC5 HIPK1 HK2 HMGCR HMGN4 HMMR HNRNPD HNRNPH1 HNRNPH2 HNRNPK HNRNPR HNRNPU HOMER1 HOXB6 HPS1 HSPA13 HSPA14 HSPA9 HSPH1 HUWE1 HYCC2 HYLS1 ICE2 IDH2 IDH3B IFRD1 IFRD2 IFT80 IFT88 IGF2BP1 IGFBP2 IK IKBIP IKBKB IL20RB ILF3 ING4 INTS11 INTS12 INTS6 IPO4 IPPK ISG20L2 IST1 ITCH ITSN1 JAG2 JPH3 KAT6B KAT7 KBTBD6 KBTBD8 KCNMA1 KDELR1 KDELR2 KIAA2013 KIF11 KIF18B KIF20A KIF22 KIF2C KIFC1 KITLG KLF17 KLHDC2 KLHL27 KLK10 KNL1 KNSTRN KPNA1 KPNA3 KPNB1 KRABD4 KRI1 KTI12 L3MBTL2 LAMA1 LAMTOR4 LARP1B LARP4 LAS1L LATS1 LBR LCLAT1 LCMT2 LDHA LDHB LGMN LGR4 LIG1 LIN28A LIN28B LIN52 LINS1 LIPT1 LMAN2L LPCAT1 LRIF1 LRP12 LRRC14 LRRC23 LSM12 LSM14A LTV1 LYRM2 LYSMD1 MACF1 MACIR MAGEB2 MAGEC2 MAK16 MAP1B MAP3K1 MAP3K13 MAP3K2 MAP3K3 MAP3K9 MAP7D3 MAPK6 MAPK8 MARK2 MARK4 MARS2 MATK MATR3 MBIP MCFD2 MCL1 MCM4 MCM6 MCM9 MCPH1 MCRS1 MDM2 MED21 MED24 MED28 MED29 MED4 MED7 MEIS3 METAP2 METTL1 METTL13 METTL4 MFN1 MGAT1 MGME1 MIEF1 MINPP1 MIS12 MIX23 MKI67 MLH1 MLST8 MMACHC MMP24 MNS1 MOB3A MOGS MORF4L2 MPC1 MPHOSPH10 MPND MPRIP MRFAP1L1 MRM1 MRPL1 MRPL16 MRPL27 MRPL28 MRPL3 MRPL35 MRPL44 MRPL9 MRPS18C MRPS24 MRPS25 MRPS30 MRPS35 MRS2 MRTO4 MSH2 MSMO1 MSRA MTDH MTERF1 MTERF2 MTERF4 MTF1 MTG1 MTG2 MTHFD2 MTHFD2L MTIF2 MTMR14 MTNAP1 MTPN MTREX MTRR MTSS2 MTX3 MVB12B MYBL2 MYCL MYNN MYO5A MYO9B NAA10 NAA15 NAA25 NANOGNB NANOGP8 NANP NCAPG NCBP1 NCBP2 NCK1 NCOA4 NDUFA1 NDUFA3 NDUFA9 NDUFS1 NDUFS2 NEBL NECAP1 NEDD4 NEK2 NEK7 NF1 NGFR NGRN NKRF NLRC4 NOC2L NOC4L NOL10 NOL4L NONO NOP58 NOP9 NPM1 NR2C1 NR2C2 NR4A2 NR5A2 NRBP2 NSRP1 NSUN5 NTHL1 NTM NUBP2 NUCLEOLIN NUDT9 NUP155 NUP42 NUP43 NUP54 NVL OGA OGDH OLA1 OPA1 ORC2 ORC3 ORC4 OSBP2 OSBPL11 OSCAR OXCT1 PABIR1 PABIR3 PABPN1L PAF1 PAFAH2 PALS1 PAN3 PAPOLA PARL PARP2 PCDH19 PCYOX1L PDE12 PDGFRL PDHA1 PDLIM7 PDRG1 PDS5A PDS5B PDZD11 PDZD8 PEDS1 PEF1 PELI1 PFAS PGF PGK1 PGM2L1 PHAF1 PHC3 PHF20L1 PHF21B PHF7 PICALM PIF1 PIGS PIGT PIK3C3 PIMREG PIN4 PIP5K1A PJA1 PLCL2 PLIN3 PLOD3 PLXNA2 PMM2 PMPCA PMPCB PNISR PNN PNP POFUT1 POLE3 POLL POLR1A POLR1B POLR1G POLR2A POLR2H POLR2J POMP POP1 POP4 PPID PPIE PPIG PPP4R3B PPP5C PPT1 PQBP1 PRAF2 PRAME PRAMEF13 PRAMEF26 PRAMEF6 PRAMEF9 PRDX4 PRKAB2 PRKAG1 PRKD2 PRKX PRMT2IP PRPF31 PRPF4 PRR19 PRRG1 PSMC3 PSMC5 PSMC6 PSMD12 PSMD14 PSMD4 PSMD6 PSME4 PSMG4 PSPH PTBP3 PTCD3 PTPRN2 PUF60 PUM3 PURA PUS3 PUS7 QSOX1 QTRT2 R3HDM4 RAB11FIP5 RAB13 RAB14 RAB1B RAB24 RAB35 RAB39A RAB6B RAB9A RABGAP1L RACK1 RAD1 RAD18 RAD21 RALGAPA1 RANBP2 RAP1GAP2 RARRES2 RASA2 RASGRF1 RB1CC1 RBFOX3 RBL2 RBM10 RBM14-RBM4 RBM15 RBM25 RBM27 RBM3 RBM44 RBM6 RBMX RBPMS2 RCN3 RECQL RELA REPS1 RER1 RESF1 REV3L RFC1 RFC3 RFC5 RFFL RFPL4B RGPD2 RGPD4 RHOXF2 RHOXF2B RIC8B RIF1 RINT1 RIPK1 RLIM RMND5A RNF11 RNF113A RNF139 RNF25 RNF6 RNMT RO60 ROCK1 ROCK2 RPA2 RPAP1 RPF1 RPGR RPL36A RPL4 RPL7A RPL7L1 RPS24 RPS6KA3 RPS6KB1 RPS6KB2 RRAS RRBP1 RRM1 RRM2 RRP15 RRP7A RRP8 RSBN1L RSPH10B RTF2 RTL8C RUVBL2 SAAL1 SACK1D SAE1 SAMM50 SAP30BP SAR1B SARAF SAT1 SBNO1 SCAF11 SCAF8 SCD SCML2 SCRIB SCYL3 SDC2 SDHAF2 SDHD SEC23B SEC61A1 SEC61A2 SEC63 SELENOT SENP2 SEPTIN10 SEPTIN7 SESN3 SET SETSIP SETX SF3B1 SF3B2 SFT2D2 SGO2 SGTB SH3GLB2 SHC2 SHLD2 SHOX2 SIRAL2 SIRT1 SIRT6 SKIL SLBP SLC16A1 SLC19A1 SLC22A23 SLC25A14 SLC25A17 SLC25A44 SLC2A11 SLC2A3 SLC35A4 SLC36A1 SLC4A1AP SLC50A1 SLC52A2 SLC5A5 SLC67A2 SLC68A1 SLC6A5 SLC7A2 SLC8A1 SLC9D1 SLTM SMAD4 SMARCA4 SMARCAD1 SMC1A SMC4 SMC5 SMCHD1 SMG9 SMIM10L1 SMIM12 SMIM15 SMIM30 SMPDL3A SMUG1 SNRNP35 SNX12 SNX16 SOCS4 SOCS5 SOX2 SOX4 SP2 SPAG5 SPAG7 SPATA31H1 SPEN SPHK2 SPOPL SPTLC1 SPTSSA SPTY2D1 SRFBP1 SRP54 SRP72 SRP9 SRRT SRSF1 SRSF3 SRSF5 SRSF6 SS18 SSBP1 SSH2 SSRP1 ST8SIA5 STAG2 STAM2 STAU1 STEEP1 STK11 STK11IP STK17A STK17B STK25 STMN1 STN1 STRAP STRN STT3B STX10 STX11 STXBP3 SUCLA2 SUN2 SUPT7L SUZ12 SYAP1 SYMPK SYNCRIP SYP SZRD1 TAF15 TAF1C TAF1D TAF4B TAF5L TAF7 TAF7L TAF9 TARBP2 TATDN3 TBC1D15 TBCCD1 TBCE TBL1XR1 TBL3 TC2N TCAIM TCEA1 TCEAL8 TCF12 TCN2 TCP1 TDP2 TEAD4 TENM3 TERF1 TESC TEX10 TEX13D TFAM TFAP2C TFCP2 TFDP2 TFIP11 TGOLN2 THRAP3 THUMPD1 THUMPD3 TIMM22 TIPE1 TKT TKTL1 TMA16 TMCO6 TMED1 TMED5 TMED7 TMED9 TMEM101 TMEM128 TMEM138 TMEM161B TMEM184C TMEM186 TMEM203 TMEM209 TMEM258 TMEM259 TMEM263 TMEM33 TMEM87B TMTC3 TOMM22 TOMM70 TOP2A TOPORS TOR1AIP1 TPBG TPRG1L TPRKB TPRX1 TPX2 TRDMT1 TRIM16 TRIM38 TRIM71 TRIO TRIP4 TRMT10A TRMT10C TRMT6 TRMT61B TRMU TRNAU1AP TRPM7 TRUB2 TSC22D1 TSFM TSN TSPAN4 TSR1 TSR2 TSSC4 TTC14 TTC19 TTC31 TTF1 TTI2 TUBA1B TUBA3C TUBA3D TUBGCP2 TUBGCP5 TUBGCP6 TUT7 TWF1 TXLNA TXNDC12 TXNDC15 TXNL1 TXNRD1 TYW2 U2SURP UBA1 UBA2 UBE2V2 UBE4A UBN2 UBOX5 UBR1 UBXN7 UBXN8 UFD1 ULK2 UMPS UPF3B UQCRHL URM1 UROD USE1 USP1 USP37 USP38 UTP14A UTP15 UTP18 UTP20 UTP25 UTP3 UTP6 VASH2 VBP1 VDAC1 VIRMA VPS11 VPS54 VRK3 WASHC5 WDFY3 WDR18 WDR3 WDR36 WDR43 WDR45 WDR73 WDR74 WDR77 WDR82 WDR89 WNK3 WRAP53 XIAP XPNPEP3 XPO1 XRCC4 XRCC5 XRCC6 XYLT2 YARS1 YJU2 YME1L1 YTHDF2 YTHDF3 YWHAE ZBTB1 ZBTB10 ZBTB11 ZBTB3 ZBTB44 ZC3H11A ZC3H11B ZC3H15 ZCCHC14 ZCCHC8 ZDHHC17 ZDHHC20 ZDHHC5 ZDHHC9 ZFX ZGPAT ZKSCAN5 ZMAT2 ZNF100 ZNF114 ZNF12 ZNF134 ZNF136 ZNF138 ZNF143 ZNF157 ZNF169 ZNF17 ZNF180 ZNF195 ZNF207 ZNF212 ZNF217 ZNF226 ZNF230 ZNF24 ZNF253 ZNF254 ZNF260 ZNF266 ZNF267 ZNF268 ZNF273 ZNF28 ZNF280A ZNF281 ZNF286A ZNF300 ZNF320 ZNF326 ZNF398 ZNF410 ZNF43 ZNF430 ZNF431 ZNF432 ZNF468 ZNF480 ZNF484 ZNF507 ZNF516 ZNF518A ZNF530 ZNF534 ZNF541 ZNF544 ZNF551 ZNF554 ZNF557 ZNF561 ZNF569 ZNF578 ZNF581 ZNF586 ZNF608 ZNF611 ZNF613 ZNF614 ZNF615 ZNF655 ZNF674 ZNF675 ZNF681 ZNF682 ZNF691 ZNF700 ZNF701 ZNF723 ZNF724 ZNF728 ZNF75D ZNF766 ZNF776 ZNF791 ZNF816 ZNF841 ZNF844 ZNF845 ZNF878 ZNF880 ZNF90 ZNF92 ZNF98 ZNHIT6 ZPR1 ZRANB2 ZSCAN18 ZWILCH ZWINT

Column: 12864_2025_11807_MOESM4_ESM.xlsx-Table_S3-Unnamed_4
Genes (1058): AARS1 AASS ABCA3 ABCG2 ABHD12 ABL2 ABLIM1 ABLIM2 ABRAXAS1 ACAA1 ACAA2 ACACA ACAD8 ACAP3 ACBD4 ACOT8 ACOX3 ACOXL ACP2 ACSL1 ACSM6 ACTR8 ADAD2 ADAM17 ADAMTSL5 ADCK2 AGBL5 AK4 AK5 AKR1C2 ALDH6A1 ALG11 ALG12 ALG3 ALG6 ALG8 ALPK3 AMMECR1L AMN1 AMZ2 ANAPC15 ANGEL1 ANKAR ANKMY2 ANKRD36C ANKRD42 ANKS3 ANO1 ANO4 ANXA11 AOPEP AP3M1 AP3M2 AP5M1 AP5Z1 APBB2 APRT ARAP1 ARFGEF1 ARHGAP42 ARID3B ARL2 ARLN ARNT ARPC1A ART5 ASB14 ASB2 ASRGL1 ATG10 ATP13A2 ATP2C1 ATP5PD ATP6V0A1 ATP6V1C1 ATP6V1D ATPAF1 ATXN3 AUNIP AUP1 AURKC AVL9 AXIN2 BANK1 BAX BCAS1 BCKDK BCL2L1 BDH1 BLOC1S1 BLOC1S5 BLTP3A BMAL2 BORCS8 BRPF3 BRSK2 BTBD3 C11orf24 C11orf71 C18orf54 C19orf38 C19orf73 C1orf35 C22orf23 C2CD3 C5orf22 C5orf63 C9orf72 CABIN1 CABLES1 CABYR CACNA2D3 CACNB2 CADM1 CALB2 CAPN12 CAPN2 CAPRIN1 CARM1 CARS2 CASKIN1 CCDC107 CCDC126 CCDC14 CCDC148 CCDC170 CCDC28A CCDC30 CCDC7 CCDC85C CCNH CCP110 CCT6B CD151 CD163L1 CD302 CD37 CDC25C CDH22 CDK20 CDKN1C CDNF CDON CEP164 CEP170 CEP290 CEP44 CERCAM CERS1 CFAP61 CHD9 CHIC2 CHMP7 CHPF CHST15 CIBAR1 CIC CILP CIRBP CLASRP CLHC1 CLPTM1L CLTA CNIH3 CNPPD1 CNTLN COA4 COA5 COBL COMMD9 COP1 COPG2 COX18 COX6C CPA2 CPEB3 CPM CPPED1 CPSF1 CR1L CRAT CRBN CREBBP CREBZF CRNKL1 CSK CSNK1D CTH CTPS2 CTSZ CUEDC2 CUTA CXCL16 CXorf38 CYB5D1 CYB5R3 CYC1 CYP2R1 CYP2S1 CYTH2 DACH1 DALRD3 DBN1 DBNL DBP DCAF4L1 DCDC2C DCTD DCTN2 DCTN4 DCUN1D2 DDB1 DDB2 DDHD1 DDOST DDX1 DDX24 DDX28 DECR2 DELE1 DENND4B DENND5B DEPTOR DERL3 DGCR6 DGCR6L DGKE DHRSX DHX38 DHX58 DIS3L2 DLEC1 DLGAP1 DLX6 DMAC2 DMAC2L DMTF1 DNA2 DNAAF3 DNAH5 DNAH7 DNAI4 DNAJA3 DNAJC4 DNAJC5G DNAJC6 DNMBP DOC2B DOCK6 DOCK7 DOLK DPH6 DPP8 DPP9 DPPA5 DPY19L4 DPYSL2 DPYSL5 DRAP1 DRC12 DRC2 DRC3 DSCC1 DST DTNB DUS2 E2F7 EBF3 EBPL ECH1 EDDM13 EDEM1 EDIL3 EEF1E1 EEF2KMT EEIG2 EFNA1 EIF2B3 ELANE ELFN1 ELK1 ELMOD3 ELOVL3 ENDOD1 ENDOV ENSA EPHA10 EPHA8 EPN2 EPOP ERBIN ERC1 ERI3 ERP29 ERVW-1 ETV1 EXD1 EXTL3 F9 FAF1 FAM111A FAM120A FAM120AOS FAM120C FAM151B FAM153A FAM184A FAM217A FAM228B FAM53A FANCC FARP2 FARSA FARSB FASTKD2 FBLN1 FBRS FBXL18 FBXL2 FBXO36 FBXO42 FBXO47 FBXW2 FCF1 FEM1C FHIP2A FHIP2B FLOT1 FLYWCH1 FN3KRP FNDC10 FOXO1 FPGS FSTL3 FTH1 FZD1 FZR1 GADD45GIP1 GADL1 GAK GALNT14 GALNT7 GCN1 GDPD5 GGA2 GID8 GINM1 GJC1 GLB1L2 GLT8D1 GLYR1 GMCL2 GMEB1 GMEB2 GNAI2 GNAS GNAZ GNB5 GNE GOLGA6L4 GPAM GPHRB GPN2 GPR108 GPRC5A GSC GSKIP GSTM3 GTF2E1 GTF3C3 GTPBP8 H2AC1 H3-3B HADHB HASPIN HCFC1R1 HDAC11 HDGFL1 HDIP1 HEATR1 HEATR5B HELLS HERPUD1 HES1 HIBCH HJURP HLTF HMBS HMGB2 HMGB3 HMGN2 HNRNPA1L2 HOOK1 HOXA1 HOXA4 HROB HS1BP3 HSD11B1L HSPA4 HSPA8 HTR2B HTT HYAL3 HYOU1 IARS1 IARS2 IBA57 IBTK ICMT IDH3A IFT22 IFT56 IFT57 IGBP1 IGBP1C IGSF5 IL23R IL27RA IL4I1 ILKAP IMMT ING5 INSM1 INTS2 IQCK IRF2BP2 ISYNA1 ITGBL1 ITPA ITPRIP IVNS1ABP JADE1 JADE2 JAM2 JMJD1C JRK KATNIP KCNK5 KCNT1 KCTD2 KDM1A KDM5C KDM7A KIAA0232 KIAA1586 KICS2 KIF24 KIF27 KIF5A KIF5B KLC4 KLF6 KLHL12 KLHL2 KLHL24 KLHL5 KLHL9 KNTC1 KRT36 KXD1 L2HGDH L3MBTL3 LATS2 LCK LCORL LDAH LHPP LITAF LMTK3 LPGAT1 LPIN1 LPXN LRIG3 LRTOMT LSM5 LSM7 LTBP2 LYPLA2 LYSET LYSMD3 MACROH2A1 MAF MAFF MALT1 MAMSTR MAN2A1 MAP3K4 MAP4K1 MAPK10 MAPK13 MAPKAPK2 MAPKAPK5 MARCHF7 MARVELD2 MATCAP1 MAU2 MBTD1 MCM8 MDK MED11 MED12 MED15 MED27 MEMO1 METTL14 METTL3 METTL5 MFN2 MFSD1 MICU2 MIER3 MIIP MLEC MLYCD MMS19 MON1B MORC4 MORN2 MOSPD2 MOSPD3 MPG MRPL11 MRPL30 MRPL36 MRPL39 MRPL52 MRPS18A MSL1 MT-ND3 MT1M MT1X MTA3 MTMR4 MTPAP MUC12 MUC3A MYBPC2 MYCBP MYL4 MYL6B MYO19 NAA11 NAA16 NAPG NARS1 NAV1 NBPF11 NCKAP1 NCSTN NDOR1 NDUFA10 NDUFA12 NDUFB4 NDUFB8 NDUFS8 NEDD8 NEIL2 NFE2L3 NIPSNAP1 NKAPL NKTR NME3 NMRK2 NOA1 NOP14 NOTCH1 NOTCH2 NPC2 NPHP3 NPIPA7 NPM3 NPTN NR2C2AP NRSN2 NTAQ1 NUAK2 NUDT5 NUMBL OCLN ODAD4 OGT OLFM1 OMA1 OR3A2 OR51B5 OR52E5 ORAI1 OSCP1 OSGEPL1 OSMR OTUD5 P2RY1 PA2G4 PAFAH1B3 PAK4 PANX1 PARD3B PATZ1 PAWR PAX8 PCF11 PCGF3 PCNP PCNX2 PDE4A PDHX PDIA5 PDP1 PDSS2 PELI2 PEMT PEX1 PEX13 PEX19 PGA4 PGAP1 PGAP6 PHF1 PHF12 PHKA2 PHLDB1 PHLPP1 PHRF1 PHTF1 PHYHD1 PI4KB PICK1 PIGA PIGF PIN1 PINK1 PIP4K2B PIP5KL1 PITX2 PKIG PKMYT1 PKN1 PLAAT5 PLCB3 PLCB4 PLCXD1 PLEKHO2 PLRG1 PLXNA1 PLXNA3 PMEL PML PMS2 PNPO POLE4 POLR1E POLR2J3 POMGNT2 POMK POU6F2 PPA2 PPARGC1A PPCDC PPDPF PPFIBP1 PPM1B PPP1R11 PPP1R12B PPP1R14B PPP1R1B PPP1R7 PPP1R9A PPP2R2A PPP2R3C PPP6R2 PPWD1 PRCC PRDX6 PROSER3 PRPH2 PRR11 PRR32 PSMC1 PSMC3IP PSMD2 PSMD5 PSME1 PSRC1 PTBP2 PTK2 PTPA PTPN1 PTPRA PTPRU PUS10 QRSL1 QTMAN R3HCC1 R3HDM1 R3HDM2 RAB11B RAB2B RAB4A RAB5IF RABEPK RAD23B RAD51C RAD9A RALGAPB RALGDS RALY RBM12B RBM22 RBM33 RC3H1 RCAN3 RCN2 RCOR3 RELCH RELL2 RERGL RFC4 RFT1 RFX1 RFXANK RHBDL2 RHNO1 RHOQ RIMS4 RIOX1 RMDN2 RMDN3 ROBO1 RPA4 RPAP3 RPS27L RPS6KC1 RRM2B RTCB RTEL1 RTF1 RTN1 RTN3 RUFY2 RUSC1 SASH1 SATB1 SBSPON SC5D SCAMP3 SCEL SCFD2 SCN8A SDF2L1 SDHA SEC11A SEC16A SEC22B SEC31A SEH1L SELENOI SEMA4D SEMA4F SEMA5A SEPSECS SEPTIN3 SEPTIN6 SERPINE2 SETD1B SF3A1 SFSWAP SFT2D1 SH3BP4 SH3TC2 SHARPIN SHB SHC3 SHISA5 SHOC1 SHPRH SIDT2 SIGLEC7 SIGMAR1 SIK2 SIL1 SIRAL1 SKA1 SLC17A5 SLC18A2 SLC25A12 SLC25A19 SLC25A23 SLC25A40 SLC25A51 SLC25A6 SLC26A4 SLC26A8 SLC27A4 SLC29A4 SLC2A1 SLC2A8 SLC30A7 SLC35C1 SLC35E3 SLC35H1 SLC38A6 SLC5A6 SLC5A9 SLCO1B3 SLX4 SLX9 SMARCE1 SMIM26 SMIM29 SNED1 SNRPD3 SNX21 SNX7 SORBS1 SOS1 SOX12 SP4 SPART SPATS2 SPDYE6 SPG11 SPIDR SPIN1 SPOCK1 SPPL2B SPRED1 SQSTM1 SRBD1 SRGAP2B SRPRB SRRM2 SSC5D SSMEM1 SSUH2 STAB1 STAG1 STAMBP STAT3 STIM2 STK16 STK32B STK38L STRIP2 STRN3 STRN4 STS STX5 SUCLG2 SUFU SUGP1 SUSD1 SV2C SVIL SWT1 SYDE2 SYF2 SYNGR3 SZT2 TAF2 TAMALIN TARS2 TARS3 TBC1D9B TBCB TBL2 TCL1B TDG TDRD9 TECPR1 TEPSIN TEX101 TEX14 TEX30 TGFBR1 THBS2 THOC1 TIAM2 TIMM17B TIMM23B TLCD1 TLE4 TMED2 TMEM115 TMEM135 TMEM185B TMEM198 TMEM242 TMEM39B TMEM59 TMEM8B TMF1 TMOD3 TMOD4 TMPPE TMPRSS15 TMPRSS5 TNIP2 TOMM40L TONSL TP53BP1 TP53TG3D TPCN1 TRAF2 TRAF6 TRAIP TRAPPC11 TRAPPC2L TRARG1 TRDN TRIM35 TRPC1 TRPM4 TRPM5 TSEN15 TSLIG3B TTC1 TTC21B TTC33 TTC4 TTI1 TTLL1 TTLL11 TTN TXNDC11 TXNDC9 TYW1 TYW5 UBB UBE2G2 UBE2K UBE2NL UBE2O UBE2U UBN1 UBQLN1 UBQLN2 UBR3 ULK4 UMAD1 UNC13B UPP1 UQCC1 USF3 USP10 USP22 USP24 USP33 USP36 USP39 USP4 USP46 USP5 USP54 USP6NL UTRN UVRAG VAMP7 VCF2 VCL VEGFC VKORC1L1 VPS28 VPS33B VPS36 VPS41 VPS8 VTA1 VWA8 WAPL WARS1 WARS2 WDHD1 WDR12 WDR13 WDR44 WDR45B WDR48 WDR72 WDR93 WFDC10A WNK1 XPO7 XPOT YBX3 YJU2B YPEL3 YWHAH ZBBX ZBTB14 ZBTB2 ZBTB24 ZBTB26 ZBTB48 ZBTB5 ZDHHC12 ZDHHC16 ZDHHC3 ZDHHC6 ZFAND3 ZFR ZFTRAF1 ZFYVE16 ZGRF1 ZKSCAN2 ZKSCAN4 ZMYND19 ZNF106 ZNF121 ZNF18 ZNF184 ZNF202 ZNF235 ZNF250 ZNF284 ZNF287 ZNF304 ZNF317 ZNF318 ZNF331 ZNF34 ZNF384 ZNF436 ZNF446 ZNF485 ZNF493 ZNF503 ZNF528 ZNF543 ZNF547 ZNF550 ZNF560 ZNF565 ZNF566 ZNF567 ZNF57 ZNF574 ZNF575 ZNF580 ZNF582 ZNF605 ZNF616 ZNF687 ZNF689 ZNF699 ZNF70 ZNF773 ZNF790 ZNF808 ZNF813 ZNF814 ZNF846 ZNF85 ZNF888 ZSCAN9 ZSWIM4 ZSWIM8 ZUP1 ZW10

Column: 12864_2025_11807_MOESM4_ESM.xlsx-Table_S3-Unnamed_5
Genes (373): ABR ACCSL ACOT9 ACSF3 ACTL7B ADAMTS14 ADCY2 ADCY3 ADTRP AGMAT AGPAT4 AHCYL2 AIG1 AKNA AMPH AP2A1 APC2 ARHGAP17 ARHGAP22 ARHGAP35 ARHGAP6 ARHGDIA ARHGEF11 ASTL ATG7 ATP10B ATP1A1 B3GAT1 BARX2 BCL6B BHLHE40 BIRC2 BMAL1 BMPER BPTF BSDC1 C2orf42 C3orf52 CACNA1H CADPS2 CAMKK1 CAPZB CC2D1A CCDC186 CCDC22 CCDC3 CCDC87 CDA CDC42EP3 CDYL CEP350 CERKL CGNL1 CGRRF1 CLEC16A CLEC4C CLPS CLYBL CNN1 CNOT3 COL5A1 COPG1 COX10 CPA1 CPXM2 CREB1 CRPPA CRTC3 CSNK2A3 CSPP1 CSRNP2 CTIF DAGLA DAPK1 DCAF15 DCXR DDX19B DDX46 DGKZ DHX57 DIRAS1 DLG5 DLST DNAI1 DOCK1 DOCK5 DOCK8 DPY19L3 DUSP10 DVL3 DYM DYSF E2F1 ECHS1 EEF1A2 EFCAB6 EML1 ENGASE EPHB1 EPHX1 EPS15L1 ERCC2 EXT2 FAHD2B FAM168A FAM3B FARP1 FBP2 FBXL14 FIGLA FLNC FOXM1 FRMD5 GBX1 GFPT2 GFRA2 GID4 GJA4 GM2A GNA13 GOLGA6A GOLM2 GOLT1A GPHA2 GPI GPR143 GPR156 GRAMD1A GRHL2 GRHL3 GRIA1 GRK2 GRK5 GSR GSTZ1 H2BC18 H3C8 H4C2 HAS2 HCN2 HDAC9 HECW1 HHLA1 HIVEP1 HMG20A HTATSF1 ICAM1 IFT27 IL16 IL34 INPP5D INTS3 IP6K1 ITGA8 IZUMO1R KCNG4 KCNK16 KCNQ1 KCTD13 KIAA1328 KIN KSR2 LANCL2 LETMD1 LGALS12 LHX1 LIG3 LOXHD1 LOXL3 LRRC32 LRRC37A3 LRRC37B LRRC4B LTA4H LTK LYRM9 MAB21L1 MAP2K3 MAP2K6 MAPK7 MAPRE2 MAZ MBD6 MECOM METTL26 MGAT5 MGMT MGRN1 MGST3 MLX MME MOV10 MPC2 MTA1 MTCH2 MTHFD1L MUC20 MVK MYADM MYH7 MYO16 MYO18A MYO1E MYO7A NAGA NAIP NAT1 NAXD NBAS NDE1 NECTIN3 NEO1 NFKB2 NHS NID2 NIT2 NLRP7 NOD1 NODAL NOS2 NR3C2 NRN1 NSFL1C OAS3 OAT OGDHL OLFM2 OLFML1 OS9 OXT P3H2 PACSIN2 PAQR5 PARP6 PCED1A PCSK4 PCSK6 PDE6B PDE7B PDIA4 PDK2 PEX14 PGA3 PHB2 PIERCE1 PIGZ PIK3CG PIP5K1C PKNOX1 PLA2G4C PLB1 PLEKHA5 PLEKHB1 PLXDC1 PPP2R1A PPP2R3A PPP2R3B PPP4R1 PPP4R2 PRDM15 PROX1 PRSS51 PRUNE2 PSTPIP1 PTH1R PTK2B PTP4A3 PTPRE PTPRM PTPRS RAB11FIP4 RAB15 RAB27B RAB3A RABGGTB RAD23A RALB RAMAC RANGAP1 RASGRF2 RBM23 RECQL5 REEP4 RFX2 RGS14 RHOBTB2 RHPN2 RIOK3 RNASET2 RND1 RNF181 RNF40 RNF8 RPAIN SAMD14 SBF1 SBNO2 SHC4 SIAH3 SLC13A3 SLC13A4 SLC25A1 SLC4A5 SLC6A4 SLC7A8 SLIT3 SMAGP SMARCA5 SMARCB1 SPATA24 SPIRE2 SPRED3 SRF SRGAP2 SRP68 ST6GALNAC5 STAT5A STPG4 STXBP1 STYK1 STYXL1 SULF2 SYT9 TACO1 TAF9B TALDO1 TAMM41 TBC1D9 TCF7L2 TGM4 THG1L TIGIT TIMD4 TMEM106C TMEM116 TMEM63A TMEM79 TMEM94 TNFRSF10B TNNC1 TOMM34 TOR3A TRAF7 TRAPPC9 TRPV4 TSHZ3 TUB TUBA1A TUFT1 TXNIP UBC UQCC2 USP18 VIPAS39 VPS25 VWA5A WDR38 ZBTB37 ZC3H13 ZCCHC12 ZDHHC8 ZEB1 ZNF16 ZNF470 ZNF638 ZNF646 ZNF740 ZNF768 ZNF777 ZNF821 ZNF839 ZNF875 ZYX

Column: 12864_2025_11807_MOESM4_ESM.xlsx-Table_S3-Unnamed_6
Genes (269): ACADS ACOT4 ACTMAP ADAP1 ADGRE5 ADPRM AKR1A1 AOC3 AP3S2 AP4B1 ARHGAP23 ASB6 ASCC3 ASIC1 ATP6V0A4 ATRN B3GNT7 B4GAT1 BTBD1 BTNL3 C10orf88 C1GALT1C1 C1orf50 C22orf39 CACNG8 CAMKK2 CAPZA2 CARHSP1 CATSPERD CCDC150 CCDC28B CCDC32 CCDC69 CDK14 CDK2 CDKN2C CDR2L CENATAC CENPX CFAP44 CHID1 CHMP6 CHRNA3 CHRNA5 CHST11 CIB1 CLDN15 CNP CNPY2 COQ9 COX16 CR1 CREBRF CRELD1 CSNK2B CUBN CXorf58 CYB561A3 CYP27B1 DBH DDX60L DGAT1 DHCR24 DHRS12 DIO2 DLK2 DNAJB5 DNAJC30 DPAGT1 DUSP11 EARS2 EIF4EBP1 ELMOD2 EMC10 EMD EML2 ENO3 ENOSF1 EPN1 EPS8L1 ERVK3-1 ETFB EVL FAM178B FAM186B FAM217B FAM50B FANCA FHAD1 FNDC4 FRG2 FSBP GABRB3 GALK2 GAREM1 GHRHR GNAO1 GOLGA8K GPNMB GPR157 GSPT1 GTPBP2 GZF1 H2BC15 H2BC17 HEY1 HGSNAT HSPA12A IGFALS ING2 INSR IQCC IRAK1 ISOC2 ITLN2 KAT6A KAZALD1 KCND1 KCNE4 KCNK17 KDM4D KIF9 KLRG1 KRTCAP2 LAMTOR1 LAMTOR2 LENG8 LRBA LRRC47 LYPD3 MAP3K6 MCOLN1 MCTS1 MED17 MFGE8 MISP3 MRPL54 MRPS27 MRPS33 MTNR1B MZT2B NABP2 NAIF1 NBPF11 NBPF15 NCOA3 NDUFA13 NDUFS3 NME4 NNT NOMO3 NSMF NSUN7 NUCB1 NUDT3 NUP214 NXPE3 OAZ3 OPHN1 OR2T7 OTUD1 OXLD1 P3H1 PAOX PARD6A PATL1 PBXIP1 PCYT2 PERP PHF24 PKD1L2 PLCD3 PLEKHA8 PMF1 POGK PPIAP40 PPIH PPP1R3F PRDX2 PRKAG2 PRKCSH PSKH1 PSMD9 PSME2 PTCD2 PTCH2 PTK7 QSER1 RALGAPA2 RANBP3 RBCK1 RBM15B RBM34 RETSAT RGPD1 RHBG RNF144A RNF152 RNF227 RPE RPEL1 RPS6KA1 RPUSD2 RPUSD3 RRAGB RSPH9 SCARB1 SELENOH SERPINB6 SERPINB8 SGCB SGCE SHF SHH SIRT2 SLC10A7 SLC35D4 SLC39A1 SLC44A2 SLC4A1 SLC9A8 SMAP2 SMARCD1 SMTN SNAP47 SNTA1 SNX11 SNX18 SNX8 SPACA6 SPINK8 SPMIP2 SPRYD7 STON1 STRADA STUB1 STX1A SUMO4 SWSAP1 TAF10 TBC1D13 TDRKH TEAD2 TIRAP TKFC TM2D2 TMC1 TMEM150B TMEM160 TNS3 TOP6BL TPTE TRABD TRIM36 TSC2 TSEN2 TSPAN33 TSPO UBE4B UBR5 UQCR11 WIPF1 YBEY ZBED4 ZC3HC1 ZNF165 ZNF587 ZNF8 ZNG1E

Column: 12864_2025_11807_MOESM4_ESM.xlsx-Table_S3-Unnamed_7
Genes (200): ACYP2 ADAM15 ALOX12 ANKIB1 ANP32E AP1AR ARL3 ATP5F1D ATP5PF B3GAT3 BBOF1 BEND6 BOLA1 BTBD18 C11orf65 C17orf100 C21orf58 C2CD2 CA12 CAPN1 CARMIL2 CCDC163 CCDC61 CD109 CDK11A CDK18 CDKL2 CDKL3 CELA3A CFAP410 CHST6 CIPC CLNS1A CNDP1 COL14A1 COL6A2 COLEC12 COX15 COX7C CROT CRYBG2 CTSS CYP2U1 DLL3 DLL4 DMPK DNAH14 DNAJC28 DRC8 EHD3 EHD4 EIF4EBP3 EPHA1 ESRRA ETFBKMT EVPL EXOC3L1 FAAP100 FABP3 FAM76B FEZ1 FKBP1B FLT1 FOCAD FZD5 GALK1 GATA2 GATM GEMIN7 GFI1B GFRA3 GGA1 GOLGA8B GPD1L GPR180 GTF2H5 GVQW3 H2AC11 H4C12 HABP4 HARBI1 HCAR2 HCN1 HEATR4 HEBP1 HECTD4 HIRA HRH1 IFI30 IFT122 IMMP2L INTS5 ISCA2 KASH5 KCNC4 KCNH5 KCNJ14 KCNN3 KCNV2 KDM4E KGD4 KLRD1 KRCC1 LAMC3 LHFPL3 LRCH4 LZTFL1 LZTR1 MAML2 MAN1A2 MAP3K11 MAP3K12 MBLAC2 MFSD12 MISP MLANA MON1A MRPL40 MSL3B MYO1D MYRFL NCR1 NDUFA7 NDUFAF6 NDUFS4 NHSL2 NPIPB6 NSUN3 NT5C2 OR5P3 PACSIN3 PAICS PCDH9 PET117 PGAP3 PHACTR2 PITX1 PLA2G12A PLAC1 PLOD1 POMT2 POTEF PPIB PPP1R37 PROCR PRRT3 RAB8B RAD9B RBM12 RBM42 REX1BD RGPD5 RIMS1 RIPK4 RSPH10B2 RUBCN SCN3A SCYL1 SDHAF3 SEMA6D SEPTIN1 SERPINB5 SHISA9 SIRT4 SLC35B3 SMCO1 SMIM13 SMYD2 SP140L SRSF8 SSR3 STC2 STMP1 SURF1 TAF1L TBC1D32 THNSL2 TIPIN TM7SF2 TMEM170A TMEM177 TRIM50 TRIM63 TRIP6 TRMT1L TULP2 UBE2F UQCC5 VOPP1 WDR31 WDR5B ZC3HAV1 ZNF354C ZNF429 ZNF500 ZNF589 ZNF628 ZNF99 ZNG1F ZYG11A
